Paper: PMC6962646 (part 14 of 15)
Source: Rummagene, which extracts columns of genes from supplementary tables. Genes are given as human symbols even where the study used another organism, and not in the table's order.

Column: mmc2.xlsx-StemCell_Genesets_2018-Unnamed_814
Caption: (Figure S6C). Direct, pairwise comparison of gene set enrichment analysis (Schwarzer et al., 2017) (**Table S3**)  Table S3. Gene Sets for Gene Set Enrichment Analysis
Genes (5): EBF3, SCD5, SLCO4A1, SOCS1, TRAIP

Column: mmc2.xlsx-StemCell_Genesets_2018-Unnamed_817
Caption: (Figure S6C). Direct, pairwise comparison of gene set enrichment analysis (Schwarzer et al., 2017) (**Table S3**)  Table S3. Gene Sets for Gene Set Enrichment Analysis
Genes (5): EDN3, ELOVL3, KIF9, MECP2, NKX6-1

Column: mmc2.xlsx-StemCell_Genesets_2018-Unnamed_818
Caption: (Figure S6C). Direct, pairwise comparison of gene set enrichment analysis (Schwarzer et al., 2017) (**Table S3**)  Table S3. Gene Sets for Gene Set Enrichment Analysis
Genes (5): ADRA2A, CCNA1, IL4I1, STX1A, TOPBP1

Column: mmc2.xlsx-StemCell_Genesets_2018-Unnamed_819
Caption: (Figure S6C). Direct, pairwise comparison of gene set enrichment analysis (Schwarzer et al., 2017) (**Table S3**)  Table S3. Gene Sets for Gene Set Enrichment Analysis
Genes (5): FZD1, ITGA4, MAFB, TRPC1, TUBB2A

Column: mmc2.xlsx-StemCell_Genesets_2018-Unnamed_821
Caption: (Figure S6C). Direct, pairwise comparison of gene set enrichment analysis (Schwarzer et al., 2017) (**Table S3**)  Table S3. Gene Sets for Gene Set Enrichment Analysis
Genes (5): BANK1, INA, OTOP1, PIMREG, PRDM14

Column: mmc2.xlsx-StemCell_Genesets_2018-Unnamed_822
Caption: (Figure S6C). Direct, pairwise comparison of gene set enrichment analysis (Schwarzer et al., 2017) (**Table S3**)  Table S3. Gene Sets for Gene Set Enrichment Analysis
Genes (5): DRC12, ID2, KCNJ2, LYPD1, TMEM151A

Column: mmc2.xlsx-StemCell_Genesets_2018-Unnamed_823
Caption: (Figure S6C). Direct, pairwise comparison of gene set enrichment analysis (Schwarzer et al., 2017) (**Table S3**)  Table S3. Gene Sets for Gene Set Enrichment Analysis
Genes (5): EPHA3, GNPAT, HTR1A, OSR1, PLXNB2

Column: mmc2.xlsx-StemCell_Genesets_2018-Unnamed_824
Caption: (Figure S6C). Direct, pairwise comparison of gene set enrichment analysis (Schwarzer et al., 2017) (**Table S3**)  Table S3. Gene Sets for Gene Set Enrichment Analysis
Genes (5): HOXB1, ICAM4, OAS3, OSR2, SLC44A1

Column: mmc2.xlsx-StemCell_Genesets_2018-Unnamed_825
Caption: (Figure S6C). Direct, pairwise comparison of gene set enrichment analysis (Schwarzer et al., 2017) (**Table S3**)  Table S3. Gene Sets for Gene Set Enrichment Analysis
Genes (5): CSE1L, KCNA3, NGFR, SLC26A5, TSPAN8

Column: mmc2.xlsx-StemCell_Genesets_2018-Unnamed_826
Caption: (Figure S6C). Direct, pairwise comparison of gene set enrichment analysis (Schwarzer et al., 2017) (**Table S3**)  Table S3. Gene Sets for Gene Set Enrichment Analysis
Genes (5): CCNYL1, FUCA2, GPM6B, PIR, UBE2I

Column: mmc2.xlsx-StemCell_Genesets_2018-Unnamed_827
Caption: (Figure S6C). Direct, pairwise comparison of gene set enrichment analysis (Schwarzer et al., 2017) (**Table S3**)  Table S3. Gene Sets for Gene Set Enrichment Analysis
Genes (5): CLCN5, FRZB, HOXD1, HTR6, JPT1

Column: mmc2.xlsx-StemCell_Genesets_2018-Unnamed_828
Caption: (Figure S6C). Direct, pairwise comparison of gene set enrichment analysis (Schwarzer et al., 2017) (**Table S3**)  Table S3. Gene Sets for Gene Set Enrichment Analysis
Genes (5): ARHGEF16, DOK6, ERG, MCOLN3, NDRG1

Column: mmc2.xlsx-StemCell_Genesets_2018-Unnamed_829
Caption: (Figure S6C). Direct, pairwise comparison of gene set enrichment analysis (Schwarzer et al., 2017) (**Table S3**)  Table S3. Gene Sets for Gene Set Enrichment Analysis
Genes (5): CBR3, CSGALNACT1, LNPK, RARRES2, SQOR

Column: mmc2.xlsx-StemCell_Genesets_2018-Unnamed_830
Caption: (Figure S6C). Direct, pairwise comparison of gene set enrichment analysis (Schwarzer et al., 2017) (**Table S3**)  Table S3. Gene Sets for Gene Set Enrichment Analysis
Genes (5): AJUBA, ASAH1, CENPM, GPR101, POMGNT2

Column: mmc2.xlsx-StemCell_Genesets_2018-Unnamed_831
Caption: (Figure S6C). Direct, pairwise comparison of gene set enrichment analysis (Schwarzer et al., 2017) (**Table S3**)  Table S3. Gene Sets for Gene Set Enrichment Analysis
Genes (5): BARX1, IFITM1, OAF, PRKCE, ZWINT

Column: mmc2.xlsx-StemCell_Genesets_2018-Unnamed_832
Caption: (Figure S6C). Direct, pairwise comparison of gene set enrichment analysis (Schwarzer et al., 2017) (**Table S3**)  Table S3. Gene Sets for Gene Set Enrichment Analysis
Genes (5): ACOX3, BHLHE23, FIGLA, JAZF1, TMEM106C

Column: mmc2.xlsx-StemCell_Genesets_2018-Unnamed_834
Caption: (Figure S6C). Direct, pairwise comparison of gene set enrichment analysis (Schwarzer et al., 2017) (**Table S3**)  Table S3. Gene Sets for Gene Set Enrichment Analysis
Genes (5): CACNA1B, CRYL1, S100A4, SLC25A11, THBD

Column: mmc2.xlsx-StemCell_Genesets_2018-Unnamed_835
Caption: (Figure S6C). Direct, pairwise comparison of gene set enrichment analysis (Schwarzer et al., 2017) (**Table S3**)  Table S3. Gene Sets for Gene Set Enrichment Analysis
Genes (5): ACSS1, ADARB2, FAM131B, SMAD1, TRIM67

Column: mmc2.xlsx-StemCell_Genesets_2018-Unnamed_836
Caption: (Figure S6C). Direct, pairwise comparison of gene set enrichment analysis (Schwarzer et al., 2017) (**Table S3**)  Table S3. Gene Sets for Gene Set Enrichment Analysis
Genes (5): CD38, CMTM2, RHOU, SLIT1, UBE2T

Column: mmc2.xlsx-StemCell_Genesets_2018-Unnamed_837
Caption: (Figure S6C). Direct, pairwise comparison of gene set enrichment analysis (Schwarzer et al., 2017) (**Table S3**)  Table S3. Gene Sets for Gene Set Enrichment Analysis
Genes (5): ACOT13, CXCL16, IL1B, NID2, TACSTD2

Column: mmc2.xlsx-StemCell_Genesets_2018-Unnamed_838
Caption: (Figure S6C). Direct, pairwise comparison of gene set enrichment analysis (Schwarzer et al., 2017) (**Table S3**)  Table S3. Gene Sets for Gene Set Enrichment Analysis
Genes (5): ALOXE3, GEMIN4, HHIP, LRATD1, PLEK2

Column: mmc2.xlsx-StemCell_Genesets_2018-Unnamed_839
Caption: (Figure S6C). Direct, pairwise comparison of gene set enrichment analysis (Schwarzer et al., 2017) (**Table S3**)  Table S3. Gene Sets for Gene Set Enrichment Analysis
Genes (5): FLI1, GRIA2, POU4F2, ROR1, SLC16A9

Column: mmc2.xlsx-StemCell_Genesets_2018-Unnamed_840
Caption: (Figure S6C). Direct, pairwise comparison of gene set enrichment analysis (Schwarzer et al., 2017) (**Table S3**)  Table S3. Gene Sets for Gene Set Enrichment Analysis
Genes (5): HAND1, HOXB8, TXNDC15, U2AF2, ZNF587

Column: mmc2.xlsx-StemCell_Genesets_2018-Unnamed_841
Caption: (Figure S6C). Direct, pairwise comparison of gene set enrichment analysis (Schwarzer et al., 2017) (**Table S3**)  Table S3. Gene Sets for Gene Set Enrichment Analysis
Genes (5): ERCC6L, GAD1, GAD2, RBM11, RBP7

Column: mmc2.xlsx-StemCell_Genesets_2018-Unnamed_842
Caption: (Figure S6C). Direct, pairwise comparison of gene set enrichment analysis (Schwarzer et al., 2017) (**Table S3**)  Table S3. Gene Sets for Gene Set Enrichment Analysis
Genes (5): DCLK2, HLA-G, PDGFRA, RETSAT, RMI2

Column: mmc2.xlsx-StemCell_Genesets_2018-Unnamed_843
Caption: (Figure S6C). Direct, pairwise comparison of gene set enrichment analysis (Schwarzer et al., 2017) (**Table S3**)  Table S3. Gene Sets for Gene Set Enrichment Analysis
Genes (5): CCN2, GRK3, LRCH2, NUDT22, SLIT2

Column: mmc2.xlsx-StemCell_Genesets_2018-Unnamed_844
Caption: (Figure S6C). Direct, pairwise comparison of gene set enrichment analysis (Schwarzer et al., 2017) (**Table S3**)  Table S3. Gene Sets for Gene Set Enrichment Analysis
Genes (5): ANKRD37, CITED1, DPYSL5, HOXB1, PDGFRA

Column: mmc2.xlsx-StemCell_Genesets_2018-Unnamed_845
Caption: (Figure S6C). Direct, pairwise comparison of gene set enrichment analysis (Schwarzer et al., 2017) (**Table S3**)  Table S3. Gene Sets for Gene Set Enrichment Analysis
Genes (5): CA10, GPR50, GRIN2D, HP1BP3, UBXN2A

Column: mmc2.xlsx-StemCell_Genesets_2018-Unnamed_846
Caption: (Figure S6C). Direct, pairwise comparison of gene set enrichment analysis (Schwarzer et al., 2017) (**Table S3**)  Table S3. Gene Sets for Gene Set Enrichment Analysis
Genes (5): CDK5R2, MAGI2, PARM1, PYCR3, TMC8

Column: mmc2.xlsx-StemCell_Genesets_2018-Unnamed_847
Caption: (Figure S6C). Direct, pairwise comparison of gene set enrichment analysis (Schwarzer et al., 2017) (**Table S3**)  Table S3. Gene Sets for Gene Set Enrichment Analysis
Genes (5): ACD, BAG4, HOXA6, HOXD9, PRKCH

Column: mmc2.xlsx-StemCell_Genesets_2018-Unnamed_848
Caption: (Figure S6C). Direct, pairwise comparison of gene set enrichment analysis (Schwarzer et al., 2017) (**Table S3**)  Table S3. Gene Sets for Gene Set Enrichment Analysis
Genes (5): CYP27B1, KLHL4, MAP4K4, NRN1, PLPPR1

Column: mmc2.xlsx-StemCell_Genesets_2018-Unnamed_849
Caption: (Figure S6C). Direct, pairwise comparison of gene set enrichment analysis (Schwarzer et al., 2017) (**Table S3**)  Table S3. Gene Sets for Gene Set Enrichment Analysis
Genes (5): ARID3C, EPHA5, SCTR, SECTM1, TARBP2

Column: mmc2.xlsx-StemCell_Genesets_2018-Unnamed_850
Caption: (Figure S6C). Direct, pairwise comparison of gene set enrichment analysis (Schwarzer et al., 2017) (**Table S3**)  Table S3. Gene Sets for Gene Set Enrichment Analysis
Genes (5): ELOVL2, GEN1, LMX1B, RTP4, WNT10B

Column: mmc2.xlsx-StemCell_Genesets_2018-Unnamed_851
Caption: (Figure S6C). Direct, pairwise comparison of gene set enrichment analysis (Schwarzer et al., 2017) (**Table S3**)  Table S3. Gene Sets for Gene Set Enrichment Analysis
Genes (5): CDH4, NANOS1, RASSF5, SOD3, XKR8

Column: mmc2.xlsx-StemCell_Genesets_2018-Unnamed_852
Caption: (Figure S6C). Direct, pairwise comparison of gene set enrichment analysis (Schwarzer et al., 2017) (**Table S3**)  Table S3. Gene Sets for Gene Set Enrichment Analysis
Genes (5): CDX4, CRH, HOXC8, HSF2BP, PRC1

Column: mmc2.xlsx-StemCell_Genesets_2018-Unnamed_853
Caption: (Figure S6C). Direct, pairwise comparison of gene set enrichment analysis (Schwarzer et al., 2017) (**Table S3**)  Table S3. Gene Sets for Gene Set Enrichment Analysis
Genes (5): ASIC1, NKPD1, SPG7, TMSB15B, UPF3A

Column: mmc2.xlsx-StemCell_Genesets_2018-Unnamed_854
Caption: (Figure S6C). Direct, pairwise comparison of gene set enrichment analysis (Schwarzer et al., 2017) (**Table S3**)  Table S3. Gene Sets for Gene Set Enrichment Analysis
Genes (5): CD34, NFIC, PPM1A, SPON1, TLR2

Column: mmc2.xlsx-StemCell_Genesets_2018-Unnamed_855
Caption: (Figure S6C). Direct, pairwise comparison of gene set enrichment analysis (Schwarzer et al., 2017) (**Table S3**)  Table S3. Gene Sets for Gene Set Enrichment Analysis
Genes (5): CLN5, HHAT, HIC1, SKP1, TBX2

Column: mmc2.xlsx-StemCell_Genesets_2018-Unnamed_856
Caption: (Figure S6C). Direct, pairwise comparison of gene set enrichment analysis (Schwarzer et al., 2017) (**Table S3**)  Table S3. Gene Sets for Gene Set Enrichment Analysis
Genes (5): CALCA, GTPBP1, HOXC12, SCTR, TMEM209

Column: mmc2.xlsx-StemCell_Genesets_2018-Unnamed_857
Caption: (Figure S6C). Direct, pairwise comparison of gene set enrichment analysis (Schwarzer et al., 2017) (**Table S3**)  Table S3. Gene Sets for Gene Set Enrichment Analysis
Genes (5): ABCA8, ABCG4, B4GALNT1, CA12, PAN2

Column: mmc2.xlsx-StemCell_Genesets_2018-Unnamed_858
Caption: (Figure S6C). Direct, pairwise comparison of gene set enrichment analysis (Schwarzer et al., 2017) (**Table S3**)  Table S3. Gene Sets for Gene Set Enrichment Analysis
Genes (5): MNX1, PLEKHA3, SLC24A4, TSC22D3, ZFTRAF1

Column: mmc2.xlsx-StemCell_Genesets_2018-Unnamed_859
Caption: (Figure S6C). Direct, pairwise comparison of gene set enrichment analysis (Schwarzer et al., 2017) (**Table S3**)  Table S3. Gene Sets for Gene Set Enrichment Analysis
Genes (5): ACP7, BACH2, FGF3, TRHDE, ZBTB16

Column: mmc2.xlsx-StemCell_Genesets_2018-Unnamed_860
Caption: (Figure S6C). Direct, pairwise comparison of gene set enrichment analysis (Schwarzer et al., 2017) (**Table S3**)  Table S3. Gene Sets for Gene Set Enrichment Analysis
Genes (5): COXFA4L3, FAM89A, GDF7, REEP4, SOX5

Column: mmc2.xlsx-StemCell_Genesets_2018-Unnamed_861
Caption: (Figure S6C). Direct, pairwise comparison of gene set enrichment analysis (Schwarzer et al., 2017) (**Table S3**)  Table S3. Gene Sets for Gene Set Enrichment Analysis
Genes (5): DUSP15, GABBR2, GPR101, TMA16, UBL3

Column: mmc2.xlsx-StemCell_Genesets_2018-Unnamed_862
Caption: (Figure S6C). Direct, pairwise comparison of gene set enrichment analysis (Schwarzer et al., 2017) (**Table S3**)  Table S3. Gene Sets for Gene Set Enrichment Analysis
Genes (5): CHST8, GAD2, PCYOX1L, RPS6KC1, SNX7

Column: mmc2.xlsx-StemCell_Genesets_2018-Unnamed_863
Caption: (Figure S6C). Direct, pairwise comparison of gene set enrichment analysis (Schwarzer et al., 2017) (**Table S3**)  Table S3. Gene Sets for Gene Set Enrichment Analysis
Genes (5): GHR, HERC6, MANSC1, NFIX, SLC27A2

Column: mmc2.xlsx-StemCell_Genesets_2018-Unnamed_864
Caption: (Figure S6C). Direct, pairwise comparison of gene set enrichment analysis (Schwarzer et al., 2017) (**Table S3**)  Table S3. Gene Sets for Gene Set Enrichment Analysis
Genes (5): LONRF3, NEFL, POU3F2, PSME2, PTPRU

Column: mmc2.xlsx-StemCell_Genesets_2018-Unnamed_865
Caption: (Figure S6C). Direct, pairwise comparison of gene set enrichment analysis (Schwarzer et al., 2017) (**Table S3**)  Table S3. Gene Sets for Gene Set Enrichment Analysis
Genes (5): ASIC2, CYP27B1, H2BC17, PRNP, RFC4

Column: mmc2.xlsx-StemCell_Genesets_2018-Unnamed_866
Caption: (Figure S6C). Direct, pairwise comparison of gene set enrichment analysis (Schwarzer et al., 2017) (**Table S3**)  Table S3. Gene Sets for Gene Set Enrichment Analysis
Genes (5): PDZD2, PLPP6, RAMP1, RNF2, SLITRK1

Column: mmc2.xlsx-StemCell_Genesets_2018-Unnamed_867
Caption: (Figure S6C). Direct, pairwise comparison of gene set enrichment analysis (Schwarzer et al., 2017) (**Table S3**)  Table S3. Gene Sets for Gene Set Enrichment Analysis
Genes (5): CEP250, DNER, DPY19L4, OTX2, SGPP2

Column: mmc2.xlsx-StemCell_Genesets_2018-Unnamed_868
Caption: (Figure S6C). Direct, pairwise comparison of gene set enrichment analysis (Schwarzer et al., 2017) (**Table S3**)  Table S3. Gene Sets for Gene Set Enrichment Analysis
Genes (5): BASP1, GTPBP3, HHEX, MEOX2, SOX14

Column: mmc2.xlsx-StemCell_Genesets_2018-Unnamed_870
Caption: (Figure S6C). Direct, pairwise comparison of gene set enrichment analysis (Schwarzer et al., 2017) (**Table S3**)  Table S3. Gene Sets for Gene Set Enrichment Analysis
Genes (5): COMMD6, CUZD1, MMD2, SLC16A2, SLC35F3

Column: mmc2.xlsx-StemCell_Genesets_2018-Unnamed_872
Caption: (Figure S6C). Direct, pairwise comparison of gene set enrichment analysis (Schwarzer et al., 2017) (**Table S3**)  Table S3. Gene Sets for Gene Set Enrichment Analysis
Genes (5): CYB5A, ESPN, HAND1, SLC9A2, SRF

Column: mmc2.xlsx-StemCell_Genesets_2018-Unnamed_873
Caption: (Figure S6C). Direct, pairwise comparison of gene set enrichment analysis (Schwarzer et al., 2017) (**Table S3**)  Table S3. Gene Sets for Gene Set Enrichment Analysis
Genes (5): ATMIN, GPR137B, KCTD8, RASGRP1, SLITRK3

Column: mmc2.xlsx-StemCell_Genesets_2018-Unnamed_874
Caption: (Figure S6C). Direct, pairwise comparison of gene set enrichment analysis (Schwarzer et al., 2017) (**Table S3**)  Table S3. Gene Sets for Gene Set Enrichment Analysis
Genes (5): HNRNPM, L3HYPDH, OCEL1, OTOP1, SUSD4

Column: mmc2.xlsx-StemCell_Genesets_2018-Unnamed_875
Caption: (Figure S6C). Direct, pairwise comparison of gene set enrichment analysis (Schwarzer et al., 2017) (**Table S3**)  Table S3. Gene Sets for Gene Set Enrichment Analysis
Genes (5): B4GALNT2, HTR1A, RGS10, SAYSD1, SUSD4

Column: mmc2.xlsx-StemCell_Genesets_2018-Unnamed_876
Caption: (Figure S6C). Direct, pairwise comparison of gene set enrichment analysis (Schwarzer et al., 2017) (**Table S3**)  Table S3. Gene Sets for Gene Set Enrichment Analysis
Genes (5): DNAJC8, LGALS3, ONECUT1, RPUSD4, VDR

Column: mmc2.xlsx-StemCell_Genesets_2018-Unnamed_877
Caption: (Figure S6C). Direct, pairwise comparison of gene set enrichment analysis (Schwarzer et al., 2017) (**Table S3**)  Table S3. Gene Sets for Gene Set Enrichment Analysis
Genes (5): ANXA2R, ASCL4, CDC50B, HOXA3, KLHL20

Column: mmc2.xlsx-StemCell_Genesets_2018-Unnamed_879
Caption: (Figure S6C). Direct, pairwise comparison of gene set enrichment analysis (Schwarzer et al., 2017) (**Table S3**)  Table S3. Gene Sets for Gene Set Enrichment Analysis
Genes (5): CORO6, CYP26C1, OXCT2, TCF20, UMPS

Column: mmc2.xlsx-StemCell_Genesets_2018-Unnamed_880
Caption: (Figure S6C). Direct, pairwise comparison of gene set enrichment analysis (Schwarzer et al., 2017) (**Table S3**)  Table S3. Gene Sets for Gene Set Enrichment Analysis
Genes (5): BARX2, DHX33, HLA-C, PAX1, RTCA

Column: mmc2.xlsx-StemCell_Genesets_2018-Unnamed_881
Caption: (Figure S6C). Direct, pairwise comparison of gene set enrichment analysis (Schwarzer et al., 2017) (**Table S3**)  Table S3. Gene Sets for Gene Set Enrichment Analysis
Genes (5): C1orf198, IL7, OSBP2, QSOX1, TBX22

Column: mmc2.xlsx-StemCell_Genesets_2018-Unnamed_882
Caption: (Figure S6C). Direct, pairwise comparison of gene set enrichment analysis (Schwarzer et al., 2017) (**Table S3**)  Table S3. Gene Sets for Gene Set Enrichment Analysis
Genes (5): APC2, FOXE3, FXYD7, GDF6, KIF23

Column: mmc2.xlsx-StemCell_Genesets_2018-Unnamed_883
Caption: (Figure S6C). Direct, pairwise comparison of gene set enrichment analysis (Schwarzer et al., 2017) (**Table S3**)  Table S3. Gene Sets for Gene Set Enrichment Analysis
Genes (5): ABHD11, BACH2, FAM163A, FRMPD4, HSP90B1

Column: mmc2.xlsx-StemCell_Genesets_2018-Unnamed_884
Caption: (Figure S6C). Direct, pairwise comparison of gene set enrichment analysis (Schwarzer et al., 2017) (**Table S3**)  Table S3. Gene Sets for Gene Set Enrichment Analysis
Genes (5): CYP4X1, FN1, RASGRF1, RPS3, THBD

Column: mmc2.xlsx-StemCell_Genesets_2018-Unnamed_885
Caption: (Figure S6C). Direct, pairwise comparison of gene set enrichment analysis (Schwarzer et al., 2017) (**Table S3**)  Table S3. Gene Sets for Gene Set Enrichment Analysis
Genes (5): ACAN, ADRA1A, EXOSC2, KLK10, SHH

Column: mmc2.xlsx-StemCell_Genesets_2018-Unnamed_886
Caption: (Figure S6C). Direct, pairwise comparison of gene set enrichment analysis (Schwarzer et al., 2017) (**Table S3**)  Table S3. Gene Sets for Gene Set Enrichment Analysis
Genes (5): AMN, ANKRD36B, COL2A1, MAN1A1, SCIN

Column: mmc2.xlsx-StemCell_Genesets_2018-Unnamed_887
Caption: (Figure S6C). Direct, pairwise comparison of gene set enrichment analysis (Schwarzer et al., 2017) (**Table S3**)  Table S3. Gene Sets for Gene Set Enrichment Analysis
Genes (5): CACNA1D, CFAP300, GATA4, MXRA7, SHFL

Column: mmc2.xlsx-StemCell_Genesets_2018-Unnamed_888
Caption: (Figure S6C). Direct, pairwise comparison of gene set enrichment analysis (Schwarzer et al., 2017) (**Table S3**)  Table S3. Gene Sets for Gene Set Enrichment Analysis
Genes (5): EML5, HLA-F, HOXD13, IRF2BP2, LAYN

Column: mmc2.xlsx-StemCell_Genesets_2018-Unnamed_889
Caption: (Figure S6C). Direct, pairwise comparison of gene set enrichment analysis (Schwarzer et al., 2017) (**Table S3**)  Table S3. Gene Sets for Gene Set Enrichment Analysis
Genes (5): DENND3, PGR, PRR11, PYY, TRIM25

Column: mmc2.xlsx-StemCell_Genesets_2018-Unnamed_890
Caption: (Figure S6C). Direct, pairwise comparison of gene set enrichment analysis (Schwarzer et al., 2017) (**Table S3**)  Table S3. Gene Sets for Gene Set Enrichment Analysis
Genes (5): CACNA1B, CEP55, CXCL14, HOXD3, SLC16A3

Column: mmc2.xlsx-StemCell_Genesets_2018-Unnamed_892
Caption: (Figure S6C). Direct, pairwise comparison of gene set enrichment analysis (Schwarzer et al., 2017) (**Table S3**)  Table S3. Gene Sets for Gene Set Enrichment Analysis
Genes (5): APLN, ATP1A3, EDEM1, LHX8, SOX17

Column: mmc2.xlsx-StemCell_Genesets_2018-Unnamed_893
Caption: (Figure S6C). Direct, pairwise comparison of gene set enrichment analysis (Schwarzer et al., 2017) (**Table S3**)  Table S3. Gene Sets for Gene Set Enrichment Analysis
Genes (5): DLX3, DUOXA2, GNA14, HSD17B6, SEC24D

Column: mmc2.xlsx-StemCell_Genesets_2018-Unnamed_894
Caption: (Figure S6C). Direct, pairwise comparison of gene set enrichment analysis (Schwarzer et al., 2017) (**Table S3**)  Table S3. Gene Sets for Gene Set Enrichment Analysis
Genes (5): BARHL2, ECT2, F2R, IL15RA, LHX2

Column: mmc2.xlsx-StemCell_Genesets_2018-Unnamed_896
Caption: (Figure S6C). Direct, pairwise comparison of gene set enrichment analysis (Schwarzer et al., 2017) (**Table S3**)  Table S3. Gene Sets for Gene Set Enrichment Analysis
Genes (5): ADGRL3, CCDC126, ISOC1, SLCO2A1, UCN

Column: mmc2.xlsx-StemCell_Genesets_2018-Unnamed_897
Caption: (Figure S6C). Direct, pairwise comparison of gene set enrichment analysis (Schwarzer et al., 2017) (**Table S3**)  Table S3. Gene Sets for Gene Set Enrichment Analysis
Genes (5): BEND3, CSMD2, HLX, MT1B, SLC66A1

Column: mmc2.xlsx-StemCell_Genesets_2018-Unnamed_898
Caption: (Figure S6C). Direct, pairwise comparison of gene set enrichment analysis (Schwarzer et al., 2017) (**Table S3**)  Table S3. Gene Sets for Gene Set Enrichment Analysis
Genes (5): AMZ2, CRLF1, KCNJ3, MEST, SLC6A3

Column: mmc2.xlsx-StemCell_Genesets_2018-Unnamed_899
Caption: (Figure S6C). Direct, pairwise comparison of gene set enrichment analysis (Schwarzer et al., 2017) (**Table S3**)  Table S3. Gene Sets for Gene Set Enrichment Analysis
Genes (5): CPAP, DRAM1, H4C3, LY6H, MYF6

Column: mmc2.xlsx-StemCell_Genesets_2018-Unnamed_900
Caption: (Figure S6C). Direct, pairwise comparison of gene set enrichment analysis (Schwarzer et al., 2017) (**Table S3**)  Table S3. Gene Sets for Gene Set Enrichment Analysis
Genes (5): DLX1, HOXB7, KCNA3, LAMP2, REC8

Column: mmc2.xlsx-StemCell_Genesets_2018-Unnamed_901
Caption: (Figure S6C). Direct, pairwise comparison of gene set enrichment analysis (Schwarzer et al., 2017) (**Table S3**)  Table S3. Gene Sets for Gene Set Enrichment Analysis
Genes (5): EIF4E3, HS6ST3, IGFBP3, MCHR2, NR1H3

Column: mmc2.xlsx-StemCell_Genesets_2018-Unnamed_904
Caption: (Figure S6C). Direct, pairwise comparison of gene set enrichment analysis (Schwarzer et al., 2017) (**Table S3**)  Table S3. Gene Sets for Gene Set Enrichment Analysis
Genes (5): DNAJB4, HSF4, MCM10, PRRT1, SLC46A2

Column: mmc2.xlsx-StemCell_Genesets_2018-Unnamed_905
Caption: (Figure S6C). Direct, pairwise comparison of gene set enrichment analysis (Schwarzer et al., 2017) (**Table S3**)  Table S3. Gene Sets for Gene Set Enrichment Analysis
Genes (5): HPCAL4, NKX6-1, PRKCH, RANBP3, USB1

Column: mmc2.xlsx-StemCell_Genesets_2018-Unnamed_906
Caption: (Figure S6C). Direct, pairwise comparison of gene set enrichment analysis (Schwarzer et al., 2017) (**Table S3**)  Table S3. Gene Sets for Gene Set Enrichment Analysis
Genes (5): FEZF2, HCN4, INSIG2, KCNK13, RPA3

Column: mmc2.xlsx-StemCell_Genesets_2018-Unnamed_907
Caption: (Figure S6C). Direct, pairwise comparison of gene set enrichment analysis (Schwarzer et al., 2017) (**Table S3**)  Table S3. Gene Sets for Gene Set Enrichment Analysis
Genes (5): B3GNT5, KIRREL3, PIGZ, PITX2, PKP1

Column: mmc2.xlsx-StemCell_Genesets_2018-Unnamed_908
Caption: (Figure S6C). Direct, pairwise comparison of gene set enrichment analysis (Schwarzer et al., 2017) (**Table S3**)  Table S3. Gene Sets for Gene Set Enrichment Analysis
Genes (5): CGB8, CLSTN2, GPANK1, TENT5A, TSLP

Column: mmc2.xlsx-StemCell_Genesets_2018-Unnamed_909
Caption: (Figure S6C). Direct, pairwise comparison of gene set enrichment analysis (Schwarzer et al., 2017) (**Table S3**)  Table S3. Gene Sets for Gene Set Enrichment Analysis
Genes (5): COL9A2, EML5, FEZ1, KIF2C, PRKCE

Column: mmc2.xlsx-StemCell_Genesets_2018-Unnamed_910
Caption: (Figure S6C). Direct, pairwise comparison of gene set enrichment analysis (Schwarzer et al., 2017) (**Table S3**)  Table S3. Gene Sets for Gene Set Enrichment Analysis
Genes (5): CSF1, NEK6, PCGF5, PCSK1N, PDSS2

Column: mmc2.xlsx-StemCell_Genesets_2018-Unnamed_912
Caption: (Figure S6C). Direct, pairwise comparison of gene set enrichment analysis (Schwarzer et al., 2017) (**Table S3**)  Table S3. Gene Sets for Gene Set Enrichment Analysis
Genes (5): C17orf100, DSC3, LMX1B, PHF19, SLC15A3

Column: mmc2.xlsx-StemCell_Genesets_2018-Unnamed_913
Caption: (Figure S6C). Direct, pairwise comparison of gene set enrichment analysis (Schwarzer et al., 2017) (**Table S3**)  Table S3. Gene Sets for Gene Set Enrichment Analysis
Genes (5): EHD1, INA, LRRC20, NKX2-3, TBX1

Column: mmc2.xlsx-StemCell_Genesets_2018-Unnamed_914
Caption: (Figure S6C). Direct, pairwise comparison of gene set enrichment analysis (Schwarzer et al., 2017) (**Table S3**)  Table S3. Gene Sets for Gene Set Enrichment Analysis
Genes (5): BCAN, MRPS25, PAX8, SFRP4, USE1

Column: mmc2.xlsx-StemCell_Genesets_2018-Unnamed_915
Caption: (Figure S6C). Direct, pairwise comparison of gene set enrichment analysis (Schwarzer et al., 2017) (**Table S3**)  Table S3. Gene Sets for Gene Set Enrichment Analysis
Genes (5): INSRR, NEMP1, PHC1, RASEF, TRIM36

Column: mmc2.xlsx-StemCell_Genesets_2018-Unnamed_916
Caption: (Figure S6C). Direct, pairwise comparison of gene set enrichment analysis (Schwarzer et al., 2017) (**Table S3**)  Table S3. Gene Sets for Gene Set Enrichment Analysis
Genes (5): ACAN, CHN2, MGAT2, RTL4, SLF1

Column: mmc2.xlsx-StemCell_Genesets_2018-Unnamed_918
Caption: (Figure S6C). Direct, pairwise comparison of gene set enrichment analysis (Schwarzer et al., 2017) (**Table S3**)  Table S3. Gene Sets for Gene Set Enrichment Analysis
Genes (5): C1orf94, CSMD1, HTRA4, PIP4P2, PTGR2

Column: mmc2.xlsx-StemCell_Genesets_2018-Unnamed_919
Caption: (Figure S6C). Direct, pairwise comparison of gene set enrichment analysis (Schwarzer et al., 2017) (**Table S3**)  Table S3. Gene Sets for Gene Set Enrichment Analysis
Genes (5): LPL, NKD1, QTMAN, TP73, VAMP4

Column: mmc2.xlsx-StemCell_Genesets_2018-Unnamed_920
Caption: (Figure S6C). Direct, pairwise comparison of gene set enrichment analysis (Schwarzer et al., 2017) (**Table S3**)  Table S3. Gene Sets for Gene Set Enrichment Analysis
Genes (5): CDK14, EPHA7, PAX9, PPP1R13B, RFTN1

Column: mmc2.xlsx-StemCell_Genesets_2018-Unnamed_921
Caption: (Figure S6C). Direct, pairwise comparison of gene set enrichment analysis (Schwarzer et al., 2017) (**Table S3**)  Table S3. Gene Sets for Gene Set Enrichment Analysis
Genes (5): AHRR, CGB7, CLTRN, LTBP2, RPS10

Column: mmc2.xlsx-StemCell_Genesets_2018-Unnamed_922
Caption: (Figure S6C). Direct, pairwise comparison of gene set enrichment analysis (Schwarzer et al., 2017) (**Table S3**)  Table S3. Gene Sets for Gene Set Enrichment Analysis
Genes (5): ASB9, DYNC1I1, GFPT2, GREB1L, GRIN2D

Column: mmc2.xlsx-StemCell_Genesets_2018-Unnamed_923
Caption: (Figure S6C). Direct, pairwise comparison of gene set enrichment analysis (Schwarzer et al., 2017) (**Table S3**)  Table S3. Gene Sets for Gene Set Enrichment Analysis
Genes (5): ATF3, ATP1B1, GYG1, HOXB3, MAL

Column: mmc2.xlsx-StemCell_Genesets_2018-Unnamed_924
Caption: (Figure S6C). Direct, pairwise comparison of gene set enrichment analysis (Schwarzer et al., 2017) (**Table S3**)  Table S3. Gene Sets for Gene Set Enrichment Analysis
Genes (5): CDC42EP4, GLCE, NEUROG3, NR2F2, RIMKLA

Column: mmc2.xlsx-StemCell_Genesets_2018-Unnamed_925
Caption: (Figure S6C). Direct, pairwise comparison of gene set enrichment analysis (Schwarzer et al., 2017) (**Table S3**)  Table S3. Gene Sets for Gene Set Enrichment Analysis
Genes (5): CIDEA, CYP27B1, DLGAP5, HTR2C, PPT2
